Source: Rummagene, which extracts columns of genes from supplementary tables. Genes are given as human symbols even where the study used another organism, and not in the table's order.

Genes (11): CSE1L, CARHSP1, GAD2, CLCN6, COPS7A, TFPI2, KDM8, SLC51A, PNPO, TBC1D21, SLC38A7
Column: 1471-2148-10-369.nxml--ENSEMBL_Code
Caption: set included several closely related species in order to analyze their intronic divergence. Table **1**  Introns selected for amplification and sequencing in six species, and final outcomeENSG00000103042ENSG00000111652ENSG00000153048ENSG00000136750ENSG00000155666ENSG00000163959ENSG00000108439ENSG00000011021ENSG00000105825ENSG00000124207ENSG00000167139

Paper: PMC3087552
